Source: Rummagene, which extracts columns of genes from supplementary tables. Genes are given as human symbols even where the study used another organism, and not in the table's order.

Genes (5): APOC1 GAPDH SLC1A5 SREBF2 ZKSCAN5
Column: 12967_2025_7092_MOESM1_ESM.docx-1-Gene_name

Paper: PMC12486724
